Paper: PMC11909103
Source: Rummagene, which extracts columns of genes from supplementary tables. Genes are given as human symbols even where the study used another organism, and not in the table's order.

Column: 41467_2025_57695_MOESM3_ESM.xlsx-Supplementary_Data_1-Unnamed_6
Genes (9): ATRX KANSL1 KMT2D EHMT1 KMT2A SMC3 NSD1 SMARCA2 EP300
